Paper: PMC4413615
Source: Rummagene, which extracts columns of genes from supplementary tables. Genes are given as human symbols even where the study used another organism, and not in the table's order.

Column: oncotarget-06-2754.nxml--Unnamed_0
Caption: in the remaining non-ETP T-ALL subgroups including recurring mutations in the histone methyl-transferase MLL2 (**1**)  Mutational spectrum and comparison of T-ALL subgroupsGenes with mutations detected in at least 3% of the examined samples are shown. In parentheses are the percentages for each subgroupnNOTCH1DNM2FAT1FAT3JAK3PHF6MLL2FBXW7WT1BCL11BHERC1RELNRUNX1PTENDNMT3ACBLEP300JAK1MTORSUZ12TET2WHSC1BCORETV6MTMR3PRKCZZRSR2
Genes (26): MTOR ETV6 DNMT3A SUZ12 PRKCZ PTEN RELN ZRSR2 NSD2 MTMR3 NOTCH1 FAT1 DNM2 FAT3 TET2 WT1 CBL JAK1 BCL11B JAK3 RUNX1 BCOR FBXW7 EP300 PHF6 HERC1
